Paper: PMC3659059
Source: Rummagene, which extracts columns of genes from supplementary tables. Genes are given as human symbols even where the study used another organism, and not in the table's order.

Column: 1471-2407-13-237.pdf-4-Symbol; 1471-2407-13-237.nxml--Symbol
Caption: changes in gene expression for MKN45 (0) and MKN45 (CDDP) are presented in Table **1**  Expression profiles of genes related to human cancer drug resistance and metabolism showing at least 20-fold change in expressionABCB1APCATMBRCA2CDKN2ACYP2B6CYP2C19PPARG
Genes (8): APC ABCB1 CYP2B6 PPARG CYP2C19 BRCA2 ATM CDKN2A
